Paper: PMC4928884 (part 1 of 5)
Gene lists read by software from the paper's tables and supplementary files (Rummagene). Names were converted to human gene symbols, whatever the organism studied; row order is not kept.

Column: pgen.1006122.s006.xlsx-Pathway_1-Gene
Caption: results on each of 43 significant pathways are given in the S6–S48 Figs and **S6 Table**  Gene-level p-values of genes in the 43 significant pathways identified in the European populations based on combined data from the DIAGRAM and GERA studies.(XLSX)  Click here for additional data file
Genes (102): TNPO1, PDE4C, BTF3, ITGAD, CSNK1G2, AP1S1, MAP4K4, MAP3K7, CRABP2, CNOT3, IFNA16, GNB2, TNNI1, CEP350, N4BP2L2, NKX2-5, NME3, SIPA1, ST3GAL1, TRANK1, KIF3B, GAB1, WNT7A, CYBA, GRAMD1B, RPRD2, INSL3, BRCA2, ARPC4, MAPT, FGFR1, PCYT1A, STAT6, SNTB2, HOXC5, CAPG, PTPRS, POU2F2, ZNF91, PPP4C, UPK1A, SPTAN1, TNRC6B, PCOLCE, TYK2, REEP1, STAT3, IFNA4, SELENOW, ACTN4, CHD8, JUND, EGR1, SMAD9, RHOG, ELL2, CBFA2T3, ORAI2, PTK2B, CDKL1, TRADD, MXD4, CDK10, ALDH3B2, KLF12, RAB5C, PIGQ, ARHGAP25, USP4, RAD51D, MYO9B, MAP3K11, SFTPC, CSK, BCL2, PITPNM1, YJU2, DCAF7, S100A11, ARHGEF2, NHERF1, L3MBTL1, GNAT2, KIF1A, SNX1, PLEKHM2, CEP68, IRF1, CACNA1A, RALY, KDM4B, WIPF2, SCAP, ATP6V0D1, PI4KB, CCNI, HTT, ARHGAP35, DEPDC5, S1PR4, RAMP2, FOXA2

Column: pgen.1006122.s006.xlsx-Pathway_2-Gene
Genes (206): IFFO1, POLR2J, UCHL1, ATP5MC3, EMP3, MYCBP, EIF4G2, TOMM40, EMG1, HSPA8, ATP6V0E1, PDIA6, RO60, AATF, TRAP1, SREBF1, UBE2M, PTDSS1, PICALM, ASNS, USP10, GCDH, TTI2, POLR2B, CYB561, FKBP4, PSMA3, PGAM1, CHERP, BYSL, LRRC32, ALDH4A1, RTN4, EIF3B, ELOA, RRP9, SQLE, SAFB, RABEPK, S100A4, NHSL3, GTF3C1, CCT5, PRPF40A, CCT2, NOP56, MMP15, TFRC, ACVRL1, NPM3, HSPA5, LDHB, CDK4, CCT4, GM2A, DHX30, KPNA3, CDC25A, GTF2A2, TXNL1, SLC1A5, BMP1, CAVIN1, UCK2, RARS1, AHSA1, UBE2L3, TGDS, TSLIG3A, TDG, COX11, ATP1B3, TIMM17A, CCT6A, PHB1, EEF1E1, RPS26, EIF4G1, MRPS11, NUP98, MLF2, MTDH, CAPZA2, HSP90AB1, LIMK2, ETF1, TARS1, SF3A3, ATP5MC1, IDH3B, HSPE1, FARSA, IDH3A, SLC3A2, NDUFS3, SLC39A14, MAPKAPK3, AMD1, NARS1, LPCAT1, NXF1, EIF2B2, FAM89B, IDI1, HMHB1, RABGGTB, RCC1, PSMB5, CHUK, ADRM1, HSPA4, IFI30, POP7, CTPS1, POLR2F, RTCA, RNASEH1, ZPR1, KAT2A, SCD, GOT2, PITPNB, P2RX5, DPH2, ETFA, GSPT1, SDHB, PMPCA, VCP, PSMD11, MANF, TMEM109, DESI2, HYOU1, HBD, NOP16, TNPO1, PAPOLA, PTGES3, ID2, TUBG1, SYNCRIP, RAB14, EBNA1BP2, SLC29A1, CTSC, XPO6, MRPS12, EIF2S1, HBB, BCS1L, JTB, PNP, HSP90AA1, SIT1, AGFG2, COPB2, HSPA9, RAB1A, WNT10B, EXTL3, MRPL58, DESI1, TRIP13, STIP1, TXNL4A, SNRPA1, ACAT2, DDX19B, MRPL12, CD47, ATF5, PSMD8, XBP1, DHCR24, PFKM, SRM, MLLT11, TATDN2, FASN, PRMT1, TRIB1, GORASP2, ARF1, NMT1, PSMC2, DAP3, PPIB, AK2, TIMM44, PPP2R2A, DNAJA1, NME1, PSMD14, RBBP6, PSMD5, C1QBP, SSBP1, CCNC, WDR43, HSP90B1, RRP1B, BUD23, IMP4, ZNF593, PRPF19

Column: pgen.1006122.s006.xlsx-Pathway_3-Gene
Genes (281): CD226, MAN1A1, TGOLN2, RALBP1, ERF, NUP50, CACNA2D2, GALR3, ASF1A, ETV6, CSF3R, PXDN, CD200, SCCPDH, PTGER2, ORAI2, CD2AP, AKR1C3, RFX5, NUP214, LEPROTL1, RALB, CEACAM4, GLS, STK10, PBXIP1, ITM2B, TNFSF4, MAPKAPK3, ZNF43, CD34, HOXC6, HEXA, STAT5B, NUPR1, ITGB4, ACSM3, TNFAIP2, ATP5MG, UGP2, GUCY1A2, GIP, MYL4, EPB41, UBA7, CEP68, KMT2A, CD74, GGCX, CD58, VLDLR, JAK1, ZNF117, CD96, TTC3, MS4A2, VAMP5, ATP5MC1, ELMO1, PXDC1, PTPRCAP, BCAM, ZNF273, CEP170, KIT, DARS1, ROBO1, CAV2, PRKCD, AREG, VAT1, GYPC, GALNT1, PRAME, KDM3B, ZNF85, SMARCD2, SELPLG, TCEA2, ADNP2, EXT2, NAP1L1, ZNF91, SMG1, U2AF1, PNRC1, ACTN2, SYNGR1, TRIO, DGCR2, IL2, SIPA1L3, BCL2L1, TNFRSF21, ANKRD28, CEP162, YBX1, MGMT, ADCY3, SORD, NUP210, TRAT1, SOCS3, SLA, PTGIR, OSBP, JAK3, CYP2A13, PSD3, SHC1, REL, NFKB1, SACS, ADRM1, NCK1, NFRKB, ETHE1, APP, RUNX1T1, TRH, EPCAM, TGFBR1, ZNF160, ABCC1, TSC22D4, CSNK1G2, UNC13A, CCNG1, SMARCD1, NBAS, SIPA1L1, VDR, OXSR1, SEC62, FKBP8, TMBIM6, CAPG, ESPL1, CCND3, MKI67, IL1RAP, FEV, NFIX, SORL1, CIITA, PLAGL1, KDM4B, PTPN12, NDUFA2, TTC28, ANAPC10, GPR6, ANKLE2, CDH2, CAV1, FZD5, POU4F1, ACP2, PLXND1, ACKR3, TFAP4, MACF1, VOPP1, SOCS5, S100A4, COMT, MDK, APOB, FBLN5, PEBP1, SAP30, DDT, CERS6, TMPRSS11D, CDH19, CLDND1, NTRK3, MFAP4, MYRF, ARID5B, NHERF1, RPS6KA1, TGIF1, CDKN2C, ADCY7, CSTB, ZNF274, DPYSL2, MANF, IKBKE, LIMK2, CEACAM3, ACADSB, STIM1, LAPTM5, ENOSF1, TFPI, AK4, MEIS1, PLCG1, TXNRD1, GNE, BCR, NCALD, ADK, PSMD12, ABR, TEK, SLC35D2, AP1B1, SLIT1, TIMELESS, CDK14, MPO, GUCY1A1, SH3GLB1, SLC1A4, BASP1, MPPE1, UTP20, GDE1, GALNT2, JUP, ECI1, FSCN1, ZC3H3, CRLF3, RCN1, ZC3H13, U2AF2, USP10, ITIH1, SWAP70, AGXT, COX8A, PTGDS, CLINT1, LIMS1, NT5C2, PSMB3, CDK9, CTSF, ARID4A, MED21, LCP1, ITPR1, CCND1, CALR, CSK, RNASE1, LGALS1, POU2F2, CSRP2, EPB41L2, SERPINE2, CDKN2D, CLSTN1, SPART, QSOX1, FBXO21, UFD1, IL5RA, LAMA5, PIK3R1, SFN, TMF1, NUMA1, LYPD1, ZNF254, HDAC1, MPL, NBL1, PRPF40A, PROZ, TRAF3IP2, SLC25A1, HPGDS, CXCR5, SQSTM1, TNFRSF1A, RAB4A

Column: pgen.1006122.s006.xlsx-Pathway_4-Gene
Genes (589): PYGB, RHNO1, GSTA4, CENPW, NUP133, ARID4B, TRMT1L, PTTG1, ABCC6, LBR, DPM2, NAP1L1, TP53BP1, DCAF7, GNB5, AGO2, CD109, LCN2, SEMA5A, HACD3, RHOBTB3, PTK2, ANXA2, COL5A2, NREP, PTGFRN, GDAP1, IRF2BP2, APH1A, ELMO1, DUSP26, ARL2, PCNA, OLA1, MBOAT7, SHKBP1, KIF23, BAIAP2L2, HSF2, CYRIB, PRKDC, SKP2, AFP, INTS7, PLK4, BCAT2, NUPR1, RB1CC1, UBR5, ITGB3BP, SH3PXD2B, PPP1CC, KIF20B, VWF, STMN1, ATAD2, SLC38A6, RHOQ, ENAH, RAMP1, CENPM, ENPP2, RBCK1, TBCE, PARP2, DNMT3A, NUP205, GRN, TROAP, H2AC25, ACOX2, PTGES2, PRDX1, S100A10, ILF2, MIS18A, POFUT1, CEP97, SNRPE, CPSF2, COL4A2, AP3S1, BMI1, TBC1D5, RRM1, SYPL1, TCF4, RPS20, JPT1, CENPU, IP6K1, GTF3C3, CUL7, DTL, GMCL1, VPS72, TSPAN5, GPS1, GAB1, TBL1XR1, TOB1, LMNB2, NEK2, LARP1, TRMT61A, AACS, SOX12, XPO7, SCD, KPNA2, XPO1, DDOST, CDK4, LSM4, NFYA, NQO1, CRTAP, IFT81, RAB11FIP1, ADAM15, BUB1, CDC6, TP53BP2, PAFAH1B3, CDK7, DCK, BLTP2, CALR, STK24, RTL10, DIDO1, TCOF1, MTDH, AKR1C3, FABP5, TUFT1, HLTF, CDCA8, OSBP2, RNF187, ARNT, ANKIB1, HIPK2, SLC39A10, EFNA1, PXK, XPOT, NUCKS1, DVL3, SAP30L, SMG5, ZNF706, CPD, H2AX, TOP2A, ZNF451, CREB3L2, ASAP1, PACC1, IRS1, LRRC42, HPS4, ACLY, SMC4, SUCO, CWF19L1, ENTPD6, VAT1, NME1, RUSC1, ELAVL2, IARS1, RRAGD, NCAPD2, SMG7, SCYL1, PGAP4, CANX, FBXO45, CCDC88A, PHOSPHO2, ARMC1, U2SURP, UBE2M, E2F2, SNX27, SYTL2, SCN8A, CAPN1, NF2, ZNF852, NCAPG2, AKT1S1, HAUS3, RNF213, PEG10, RPSA, TUBG1, RHBDD3, MGAT4A, CLPTM1, HGS, RCC2, PRCC, E2F8, UCHL5, CDC42SE1, SQLE, COLEC12, PTPRF, COL1A2, SLC39A1, IGF2BP1, PTP4A3, UQCC6, ZWINT, TTYH3, DGCR2, ZIC2, NPM1, LIG3, BOLA1, GON4L, NDRG3, HHAT, MPZL1, TK1, SOS1, SNRPA1, CDC25A, LOXL2, THY1, RTCA, EZH2, DENND11, RHOC, PHF21A, LRP11, VIM, CDCA7, BBX, CDKN2C, BLZF1, CDC45, TMEM237, AGO1, ABL2, RPS16, PLK1, LPCAT1, UBE2S, MCM3, TPR, DDX11, WASF2, DKK1, CHEK1, UBN2, ACAP2, DLG2, TMCO1, NHP2, CS, EIF3E, HDAC11, PAX8, RPS19, MSI2, TRAIP, MINDY1, E2F1, NEMP1, RNF43, SLC26A6, SF3B4, TMEM97, ITGA2, DAB1, MAPK8IP2, CDKN3, TIMCC, TXNRD1, TSEN54, DTD1, OSTM1, CLK2, NEDD4L, TBC1D14, GCLM, KLF13, ARHGEF39, TAF6, MCRS1, PARP12, ZWILCH, CBX1, RBM15B, ELOVL5, LSM14B, GRAMD1A, RPS5, TUBG2, FKBP11, KLB, TYMS, SVIP, LYZ, PRIM1, NUP37, GNPAT, GARRE1, STC2, MSTO1, KDELR3, ONECUT2, MZT1, NLRP2, CDC25B, MTSS1, RPL30, GPSM2, KPNB1, CCT5, COL15A1, FANCG, PRIM2, ATRN, RBFOX2, PLXNC1, NHERF1, ISL2, PKMYT1, MAD2L1, TPD52, XPO5, SPATS2, PRKAB2, STC1, CPNE1, USP1, ARHGAP39, ESCO2, NCSTN, TARBP1, SLC36A1, TRIO, CLGN, TYSND1, DUS4L, SPARC, BAG2, CHAF1A, AP1S1, F13A1, PLOD3, G3BP1, SLC29A1, NDRG1, ATP6V1H, WNK1, LAPTM4B, IDI1, IL21R, BPNT2, RASSF3, RAD23A, HIF1AN, SLC38A12, TBC1D13, HELLS, CEP85, ZKSCAN1, TMEM98, SESTD1, CCT4, MAZ, LPGAT1, INAVA, RFX5, TMCC1, UBE2Q1, UBA2, PBK, HORMAD1, PXMP4, PSPH, TCEA1, TPX2, KAT2A, EXTL3, DEPDC1B, WASHC5, ZNF512B, DUSP12, KNSTRN, PIGC, SRXN1, FHIT, SPP1, TUBA4A, RAD1, ALDH18A1, BUB3, EPS8L3, CCDC117, CPLX2, MXD4, PIK3C3, ILF3, ZDHHC14, TSN, UCK2, REG1A, CAMK2G, L2HGDH, MAP1B, DEGS1, MEF2D, UBAP2L, CDK1, DONSON, RDH10, PPP2R5A, CDCA5, FLAD1, ERI3, TMEM65, CKLF, ZCCHC17, SAC3D1, SPMIP5, PRKCA, CHML, PAK1, HTATIP2, UBXN2B, PRRC2C, ACBD3, LMTK2, PLCG1, ENTREP3, BPTF, CLSTN1, ESPL1, SLC6A13, ARFGEF1, PPP4R3A, YWHAZ, STK35, ARF3, POLR2K, CDIN1, TRIP13, ZNF652, TP53I3, SLC1A4, GNA12, SHISA4, CAPG, POLD1, TLCD5, CLPTM1L, RAB3GAP2, BEND5, ORC3, RAB11A, TUBA1A, ZNF704, SEZ6L2, LAMA4, XRCC3, LTAP1, CLVS1, PEX2, CASP2, ANGEL1, TADA1, TMEM106C, SLC22A23, PIK3IP1, IL6R, H1-0, VPS50, NHSL3, UBE2T, MYCN, UXS1, CD47, SUPT16H, TOMM20, PEA15, SMARCA4, RECQL4, PYGO2, COPS5, RNF157, FADS2, PTBP3, BBLN, SLC26A2, NOTCH3, XPR1, CD34, PPOX, ACTR6, ONECUT1, ALDOA, NCKIPSD, SACK1H, ABCB10, CCNA2, DIMT1, RTN3, MYO5C, SNRPB, MCM5, UQCRB, MECR, RAP2A, NUP155, EIF4EBP2, CD46, NUDT1, NPR1, SELENON, COL7A1, RRM2, HRCT1, URM1, CENPQ, DYNC1H1, CEP192, MCM6, TMEM45B, HMGN2, USP21, FASTK, STXBP6, ADSL, CENPF, ETV4, NUSAP1, MAP4K4, SERPINB3, PIK3R2, COL4A1, ADGRF1, CDC20, TMPO, MAL2, DLGAP5, PRUNE1, MRPL42, XTBD1, C1R, USP30, RPRD2, CCDC34, CEP55, RPTOR, PDGFRB, TUBA3D, RMI1, NCOA2, HEATR6, FGFR4, CCDC93, PPM1F, CNIH4, CPAP, RGS5, MYBL2, MAVS, HJURP, CABLES2, PRPSAP1, THOC5, UBE3B, KDM5B, JMJD4, NUF2, NME5, PIEZO2, HMMR, UGT2B7, CYSTM1, TRIM24, BAIAP2L1, TNPO1

Column: pgen.1006122.s006.xlsx-Pathway_5-Gene
Genes (656): CNOT1, FABP5, DUSP7, FGF8, RRM2, MTDH, CD79B, POP4, MRPL3, CCNF, TACR3, POLR2H, ETFA, TMEM106C, SMARCA4, RB1, NACA, PUM3, IRF4, RAN, RACK1, MED21, RB1CC1, HSPA9, COPS3, STIL, SLC1A4, CCNC, CHUK, PVALB, NOLC1, PAICS, URB2, SORT1, ISG20L2, PIAS2, RECQL, HDGF, GIP, ATP5PF, PABPC1, UBE2S, PA2G4, HSPA8, FAM76A, NOAZFP, CTPS1, MAPKAPK5, THOP1, BLMH, SNRPD3, NME1, ATIC, RFX5, LSM1, PTPRJ, PWP1, DIMT1, PRPSAP2, LDHA, TTF1, IL4, XRCC6, TAGLN3, PMPCA, PAXIP1, GMPS, MYO1A, PDCD10, SYK, EXOG, TYMS, SMG7, TOP1, COX11, GCFC2, PCGF1, DMAC2L, GTF2B, RBCK1, UTP3, WRN, RRM1, POLE2, RBBP6, EIF4E, OGG1, AATF, GOLIM4, SNRPE, SNRNP40, MELK, NSL1, TCF20, TCL1A, CNOT3, RCC1, RECQL4, ZC3H15, EED, LSM5, CHAF1A, MKI67, CAPZA1, SNRPB, CLPX, EEF1B2, PIK3CG, NOP14, GSR, HSP90AA1, ZNF43, PPP2R5E, LMNB1, NPM1, PLCG2, BZW1, HMGB1, TFAM, RPL4, MED6, NFATC2IP, TROAP, IDO1, PLK4, CCNB1, POU2AF1, EPB41, YBX1, PSMA5, ATR, ARID1A, NUP205, XRCC5, SRSF3, RPS21, HMGN1, RPIA, POLE, ME1, HSPE1, AHSA1, FBL, DCAF7, HNRNPL, PPID, KIF20B, GTF2E1, TTK, FEN1, TFDP2, TPP2, RUVBL1, TUBGCP3, KRT76, LCT, GEMIN2, HMGB2, TMEM243, DNAJC24, MAD2L1, MRPL58, ZNF35, IL17A, HSPA4, KATNA1, HAUS3, HNRNPAB, MPHOSPH10, SNRPA, LBR, PSMB4, CTR9, EIF5B, INSIG1, NMT1, NUDT1, DCP2, RBM14, TUBA1B, UTP20, CDK1, CPSF4, ANAPC10, DHX15, PRPF19, SEPHS1, CENPC, WDR43, PPP2R5C, SNRPB2, TIMELESS, SMARCA5, RNFT2, ATP5MJ, HMGN2, TRIP13, CHRNA5, BCL7A, TMPO, EIF2S1, NUTF2, KHDRBS2, MAK16, KRAS, GINS1, UBAP2L, MPHOSPH6, PAFAH1B3, ACAT2, SHMT2, UNG, SLC7A6, CD47, PSMA1, HMGCR, MYC, HSPH1, IMMT, PPP2R1B, RPL6, MCM5, PPP1CC, TRIM24, PTTG2, MTX2, MSH6, PARP2, RNASEH2B, CDV3, SSBP1, HK2, TBP, USP1, FAM216A, TBC1D31, GCH1, MYBL2, SRP19, DNTTIP2, DNAJC9, NDUFV2, DBF4, PRPF4, TNFRSF17, EIF4A3, PSMC3IP, TAF5, SEC61G, FRG1, KDM4A, SMC4, NGDN, NUP210, GNB3, STAT5A, RPL27, NSA2, CFAP20, GALNT1, CKS2, DPH2, LARP4, SLC16A1, DGUOK, RGS13, IPO5, SSB, MAT2A, CNOT9, GTSE1, SPC25, FXN, SSBP2, MOB1A, SNX4, NOP2, ZNF337, DESI2, SREK1IP1, LARP7, CDC7, PRRC2C, IDI1, ACLY, KIF14, RPS27A, ZNF22, OIP5, AIMP1, PRKDC, CCT5, NAT1, EXO1, ATXN10, GTF3A, SET, PSMA2, NF1, SSRP1, ZNF250, NSD2, AURKB, CENPF, RAD9A, HMGN3, SUMO1, TFAP4, NUCLEOLIN, DNA2, HNRNPR, RHOH, CD1E, SAR1A, PNN, KLHL23, USP13, TFDP1, HIRA, CDK4, ATP5PO, ATP11B, METAP2, ACYP1, KPNA2, ZWINT, CPT1A, GNA13, PTPN2, BET1, DNAJC2, SKP2, LARP4B, CPSF6, BARD1, LCK, WDHD1, RNASEH2A, NCBP2, DNMT1, RBM34, PSMD9, NOP16, CCNB2, ILF3, DLST, STMN1, ABCC10, DDX46, STARD7, SMARCD1, SUZ12, PCMT1, CCT8, SFPQ, NCAPD2, ELOC, NAP1L1, RPA3, SMNDC1, ATP13A3, POT1, EEF1E1, BUB1B, WTAP, BUB1, TOMM40, ELAC2, MYBPH, MRE11, KRT20, SRSF2, WDR77, XPO1, NUP62, TCP1, TMEM123, PPP1R8, NDC80, ZBTB24, TM9SF4, MNAT1, SMARCC1, RRP7A, CD1C, THAP12, PSMA6, CDC23, SYNCRIP, NFYB, LSM3, COX6C, HNRNPF, IDH3B, CNTRL, RAD1, FADS1, LSM4, DARS1, ACTL6A, HAT1, NOP56, HNRNPC, CD2AP, DLGAP5, DLAT, RNF2, NCK1, SERBP1, ATG12, TAF4, IFT25, UCK2, UBE2G1, MED20, HMMR, CUL4A, DHX9, SRSF11, RFC5, PSMC2, ADSL, YAF2, ATM, SNRPF, SNRPA1, ITGB3BP, ZBTB35, PCNA, SP100, FBLN1, OXSR1, NDUFB3, PSMA3, PPIG, BAZ1A, ADNP2, FOXM1, PRMT3, GTPBP1, MIF, YWHAB, CTCF, SIKE1, CSNK2A1, TPX2, BRCA1, TDG, TTI1, NECTIN1, TFRC, CLP1, TGDS, CDC45, CDC20, POLR2J, UTP18, UBE2N, PPIA, ORC5, TAF5L, PTMA, CDC6, CHERP, SQLE, TMEM131L, GSPT1, OXA1L, ANP32E, RNASEH1, NPM3, TAF2, BAZ1B, YY1, RANBP1, SMARCB1, C1QBP, MCM2, H2AZ1, TCEA1, ILF2, DTYMK, WNT11, DUSP11, MTF2, CCT2, PFAS, GTF2A2, RIMS1, HNRNPA3, NR1I2, CDKN2C, GLMN, NHP2, TTYH2, NUP160, TATDN2, TOPBP1, PELP1, WEE1, YWHAE, PTTG1, NEMP1, RRS1, MTERF1, DDX10, CD19, EWSR1, SPAG5, LAMC2, METAP1, PNO1, IFT20, ABCE1, MCM7, DLD, RMND5A, RRP1B, KIF2C, POLE3, PGAP2, CD1B, NUFIP1, MTHFD2, BUB3, VRK1, JTB, MRPL19, LSM6, ZNHIT3, PSMC6, ARHGAP19, RPL23, TIMM17A, PCLAF, CCT4, PLAGL2, PDS5A, GNL2, BRCA2, MCM6, CENPE, PRMT1, ESPL1, NUP88, NCBP1, KHDRBS1, UCHL3, NBN, PSME2, ERCC3, AGL, EXOSC8, ODC1, EIF3M, HS2ST1, MFAP1, FUBP1, MIEF1, LYPLA1, H2AZ2, HDAC1, HNRNPM, PSMA4, LPXN, NRL, DCK, ARHGAP11A, DDX51, LDHB, U2AF1, NAE1, CHEK1, PAX2, SMC2, SNRNP200, G3BP1, RAD51C, EIF4H, CEP57, RBBP4, UBE2D3, ZNF195, RPS7, ANXA13, SRP72, SRP9, CHEK2, XPNPEP1, MAGOH, CNBP, CBFB, SART3, GTF2E2, CCNA2, BTF3, E2F5, TOE1, MSH2, IARS1, BCAT1, GPR18, CEBPZ, C1D, GNPAT, RECK, TTC39A, EIF2S2, PARP1, SMC3, MCM3, TTF2, CASP2, POLR3G, ASF1A, LIG1, TARDBP, RIF1, CENPA, DDX18, STK24, RFC3, TOP2A, TMX1, POLR3C, FDPS, SRSF1, POLR2B, TXNL4A, WASHC5, RAD54L, CCT3, CNIH1, TAF9, PLK1, IARS2, SLC7A1, RBBP8, KYAT3, SNRPG, AP3S1, DUT, NASP, PRKRA, POLR2G, DBI, PRDX1, EZH2, BIK, HDAC2, ERH, UBA2, HNRNPH1, TCERG1, PARG, LMNB2

Column: pgen.1006122.s006.xlsx-Pathway_6-Gene
Genes (450): GRK4, MCM4, GNPDA1, GOT1, MARCKS, UQCRC1, MRPS30, BRD3, IMPA2, UBAC1, DFFA, KIAA0040, YPEL5, EPOR, EMC3, FZD10, NDUFS1, GOT2, KIF3B, KANK2, COQ9, ATP5F1C, FBXL15, SLC31A1, HMOX2, TRIM8, IMPA1, VEGFA, BDH2, TOMM70, LRRC41, ACO2, SLC39A14, NDUFS3, STARD7, ACY1, NR2F2, TWF2, TMEM184B, SIGMAR1, SLC35F2, MRPS22, MED9, ASPH, SUCLA2, RNF14, ETFDH, NDRG4, PLS1, CST6, EPN3, NNT, TCIRG1, VWA8, PDHX, VDAC2, DBNDD1, EIF3K, SLC16A1, ST3GAL4, TRIO, MSH6, ISOC2, SRPK2, MFN2, ECI1, GPI, ST3GAL5, PHIP, MRPL35, TUBD1, DDIT3, INPP1, OPA1, CDC23, CTSL, VPS26C, KCNK13, DHRS11, SLC37A4, SLC25A4, PLEKHB2, SCAMP5, NECAB3, YJU2B, TRIM52, RAP1GAP, ACAT1, RAB17, ARFRP1, GYPB, COX5B, ZNF669, ECI2, WWC1, NDUFV1, UQCRC2, MRPL11, SH2B1, PCGF1, CCNG2, TERF1, SLC39A8, FANCF, PHB1, RHOQ, SSB, MMACHC, OPN3, FH, YIPF2, MPC1, ATP5MJ, PRKAR2B, MRPS11, ASNS, SNX24, RBFOX2, LEFTY1, NQO2, EGLN3, RETREG1, DGUOK, DNAJC11, SIKE1, NANS, AMPD3, ETS2, LAMB1, MANF, COX10, NFU1, SPINT1, ATP5MC3, SLC25A40, COX5A, PRKD2, FZD2, RNASET2, MINDY1, PXMP4, SUCLG1, SLK, SULT2B1, PRPSAP1, PLIN3, IDH3B, MTARC2, NPR3, SLC25A3, IVNS1ABP, VDR, GTF2B, ATP5MG, ANXA6, PPP2R2D, CA2, ATP2A3, HIGD1A, UQCRFS1, CS, RPS6KA1, CRNKL1, CLEC16A, CAV2, RAB21, CYP1B1, TRAM2, AFF1, FAHD2A, MYO6, TEX2, ELP5, GMCL1, CMTR1, DLST, ATP5PO, CAAP1, PMM1, SMIM8, DUSP22, SOD2, MECR, AHCYL1, RAPGEF6, MAFB, MBD4, DLAT, PEA15, TJP3, RHOF, GRPEL1, ZNF45, SOCS2, TMEM184C, GSTK1, TCAF1, TRPC3, TMT1A, RHBDF1, SEC14L2, WIPI1, ACADM, TBX2, ZNF44, CEP70, VPS9D1, TTC33, CSNK1G2, OCLN, CKMT2, OTUB2, EPAS1, TMEM132A, CASP9, HTATIP2, CIAPIN1, SDHA, UBR7, SIK1, MRPS12, GABARAPL1, TRAK2, SULT1A1, PCTP, ACACB, ATP5PF, EGLN1, ULK1, OXA1L, TIMM50, SCN1B, FAM162A, IDH3A, GATAD1, EHHADH, GM2A, FOXD1, ZNF302, TACO1, NSUN3, BPTF, TRIM14, PEX26, TRMT112, P2RX5, FAM174B, ZHX3, COQ3, JMJD6, NDUFB5, MLYCD, NDUFA10, RNF139, RGP1, SLCO1A2, TACC1, AKAP1, DCTD, THAP4, PFKM, VANGL1, MGST2, ATP5MC1, ALDH3A2, AP5M1, BTG3, ZNF7, MMUT, FASTKD1, AHCYL2, STX18, CIZ1, CYBC1, ZNF43, MXD4, SYNGR1, ACYP1, DLD, ACAA2, DUSP1, SDHD, CYP27B1, COA1, HPF1, VDAC3, PGCKA1, TIMM17A, SDHB, ANKRD28, ATG2B, GTPBP8, ENDOG, FRK, CLDN1, MORC2, SEC14L1, NAGPA, NDUFS8, NDUFAF4, TRPC1, ORC2, QRSL1, NOL6, ADCY1, MYO19, NAP1L1, SETMAR, MPC2, PDCD10, SEC23B, PDSS1, ACADSB, ISCU, LETMD1, LPCAT3, SMC2, OSBPL1A, MIPEP, ACAA1, NPM3, PRSS22, TRIM2, CA12, FAM50B, PATZ1, ALAS1, SMARCC1, ZNF24, GK3, PPIC, MDH1, CHCHD3, RABIF, HOOK1, HEXIM1, INTS12, NUCB1, MTX2, IQSEC1, DSG2, GFPT1, PLA2G12A, HSPB8, MRPL15, UTP25, CYP1A1, HACL2, GAS2L1, PDCL, RALA, CPT1A, ZNF134, SLC25A12, ARID4A, ZNF629, FEN1, EFCAB14, ARL2BP, ST6GALNAC4, GDF15, MRPL2, TNFAIP8, ECSIT, CMC2, PLAU, TMX4, CISD1, UST, TMC6, STN1, MITF, MIEF1, LIN37, PPL, FDXR, TCF20, TGFBR2, FOXC1, NDRG2, DHX40, ISCA1, UGP2, DHDDS, IMMT, LIFR, CYTH1, STEAP3, SLC46A3, TMEM223, SLC16A3, AFG3L2, ASB6, SPTLC2, MFF, RBM7, NDUFS2, MT1E, PFKP, RGS19, IFT27, TBC1D31, ATP6V0E2, KCNN4, PGM1, DCTPP1, NDUFA8, SLC25A20, WDHD1, GSTM4, MDH2, CENPU, EXOSC2, UQCRB, ZNF576, ALDOC, FDX1, CXCL12, USP4, ZNF768, TUBB6, MATK, ATP1B1, ZBTB43, GSTM2, RNF4, TACC2, PSG9, GFPT2, SLC38A7, FSCN1, CFLAR, TNFRSF10B, ZNF750, DECR1, NDUFS7, PAFAH2, MGST3, SLC10A2, TNFRSF11B, ABLIM1, CLDN3, MAP1B, SAMM50, CTSC, UCK2, MLLT10, CAPRIN2, CKB, MTRF1

Column: pgen.1006122.s006.xlsx-Pathway_7-Gene
Genes (330): ATP5F1C, ALDOC, ACO2, STN1, AKAP1, LIFR, WWC1, THAP4, DHDDS, ETFDH, VEGFA, TJP3, LEFTY1, MTX2, NDUFS2, IFT27, NSUN3, SOCS2, KIF3B, EIF3K, ATP5PO, UQCRC2, MINDY1, PPP2R2D, NDUFA8, GK3, ACYP1, CFLAR, MTRF1, GFPT2, CTSL, NDUFS7, SDHB, USP4, DLD, ECI1, QRSL1, SLC16A3, ACAA1, ZNF669, ATP1B1, RETREG1, CA12, PGCKA1, SCN1B, ACAT1, HTATIP2, PRSS22, MGST2, ACADM, ETS2, DSG2, CKMT2, TRIM14, MPC2, FOXD1, NDUFS1, MRPL35, AFF1, FAHD2A, FANCF, DDIT3, ALAS1, NDRG4, ANKRD28, RAB17, TACO1, SUCLA2, PFKP, NDUFV1, SULT1A1, CPT1A, JMJD6, ZNF44, TEX2, SIKE1, WIPI1, EPOR, MIEF1, MRPS30, ZBTB43, ANXA6, PDHX, GTPBP8, MAFB, CYP1A1, TMEM184C, MT1E, TMC6, TBC1D31, SLC25A40, EHHADH, PLA2G12A, COA1, AFG3L2, NDUFA10, SLC16A1, TRAK2, TMEM132A, ECI2, TCIRG1, GSTM4, MRPS11, OSBPL1A, NUCB1, GOT1, COX5A, GRK4, DUSP1, PXMP4, IVNS1ABP, NDUFS3, MRPL15, ZNF576, OXA1L, VWA8, ZNF43, CLEC16A, OPN3, GSTK1, RALA, SLC38A7, TMT1A, TBX2, SYNGR1, PAFAH2, ACY1, FASTKD1, FDX1, CAPRIN2, PCGF1, CISD1, KIAA0040, DECR1, SLC10A2, EGLN1, ADCY1, TMX4, UGP2, PDSS1, HMOX2, HIGD1A, ECSIT, ARL2BP, IDH3B, STEAP3, GMCL1, ELP5, ENDOG, SAMM50, COQ9, MRPL11, TMEM223, DUSP22, ST3GAL5, NPM3, UQCRC1, NDUFAF4, ALDH3A2, EPN3, GRPEL1, RNF4, PPIC, RNASET2, MLYCD, GDF15, GPI, SLC25A20, CKB, ATP6V0E2, PSG9, CMC2, ACADSB, SIK1, AP5M1, EMC3, ARFRP1, SDHA, CYTH1, SULT2B1, IMMT, IMPA1, AMPD3, NDUFB5, TOMM70, ATP5MC1, LETMD1, ESRRA, GAS2L1, ACACB, CAAP1, MTARC2, HACL2, GABARAPL1, SLC25A4, STX18, NFU1, TIMM50, RHOF, DLST, ATP2A3, NECAB3, SEC14L2, MANF, NPR3, UQCRFS1, IMPA2, TIMM17A, AHCYL1, PGM1, PLIN3, CASP9, CYP27B1, GOT2, EGLN3, MMACHC, ISCU, PFKM, SPINT1, SMC2, UQCRB, VPS9D1, MED9, ISOC2, DCTPP1, UST, ST6GALNAC4, TRIM2, RAPGEF6, DLAT, ORC2, SCAMP5, COQ3, SLC31A1, VDAC2, SETMAR, CHCHD3, INPP1, RNF14, RAP1GAP, COX10, SH2B1, SUCLG1, ABLIM1, NDUFS8, CRNKL1, NNT, MRPS22, ATP5MC3, TRIM52, PRPSAP1, DHRS11, MDH2, TWF2, MGST3, ZNF750, MAP1B, CIAPIN1, NDRG2, FAM50B, FSCN1, ATP5PF, ASNS, NAGPA, MMUT, FH, MRPS12, TRPC1, PCTP, MDH1, GSTM2, CS, MFF, MIPEP, RPS6KA1, ACAA2, NANS, SLC25A3, SMIM8, IDH3A, GM2A, ZNF768, EPAS1, MECR, FDXR, RBM7, MITF, UBAC1, RAB21, ATP5MJ, MATK, MRPL2, PDCD10, NQO2, SEC23B, SOD2, OPA1, KCNN4, YIPF2, RHOQ, CEP70, SRPK2, COX5B, IQSEC1, VDAC3, HOOK1, FAM162A, CTSC, SPTLC2, DFFA, VPS26C, FOXC1, SDHD, SLC46A3, MFN2, KCNK13, LPCAT3, PEX26, TACC2, ISCA1, RNF139, PLEKHB2, SLC25A12, FBXL15, OTUB2, ATP5MG, BDH2, MPC1, YJU2B, RGP1

Column: pgen.1006122.s006.xlsx-Pathway_8-Gene
Genes (163): RAD51, TTK, LIG1, TFF1, DBI, PTPRF, ALB, PSMC5, TNFSF9, BMP5, ITGB7, PDXK, SLC43A3, THBS1, CDC7, SCARB1, PTPRN2, F7, RNF144A, TOMM40, STT3A, ITGB3BP, SLC12A3, SERPINA1, MYEF2, CLDN4, TMC6, RFC5, INSIG1, MST1, CD247, KRT14, KRT8, ADD2, LBR, IL17F, GPX3, RGS2, MSH6, TRIP13, CEACAM1, YEATS4, CRIPTO, IGFBP1, TTN, POLD1, IL23A, MLH1, GATA3, IGDCC3, A2M, MUC1, THBS2, POLA2, HEY1, FANCG, NPC2, PCLAF, NTS, G6PC1, PSMA3, MXD3, TF, MANF, RPA3, RDH14, RGR, KIF14, PPP5C, ATP5MC1, ATAD3A, DYNC1H1, MGP, SLC19A1, RNASEH2A, ANXA3, CGA, PGK2, CKS2, GREB1, CDH1, HSP90B1, CD9, FGB, FOXC2, HSPA5, DCK, PLEKHH1, GALE, ADK, NUP93, CHEK2, ILF2, H2AX, VTN, SMC4, CYP4F3, LYN, PRAME, NCAPD3, SMARCC1, HMGCS1, GSE1, MGST2, IL32, LDLR, SLC2A3, KIF22, SPINT2, TTLL5, CDK1, LMO2, PMEL, RNASE6, CTSC, ZNF589, MZT1, COL18A1, BIRC5, NCAPD2, HSBP1, PICALM, ATP2A1, CNTN2, AP1G2, FIGNL1, KIF21A, DDX11, AREG, COL1A1, FADS2, MYC, HES1, SLC27A2, TELO2, PROS1, VRK2, TM4SF1, PAH, MAD2L1, SLC17A9, H2AZ1, CD74, TARBP1, ADGRG6, RPN1, INTS9, KRT18, FXYD3, CX3CR1, HMGB2, IGFBP2, CEACAM6, CKAP2, FDPS, SEMA3B, APOA2, IGF2R, ZNF502, EBLN2, XBP1, ST6GALNAC2, ANKRD11

Column: pgen.1006122.s006.xlsx-Pathway_9-Gene
Genes (59): IGFBP7, CCDC32, ARSK, TP53, C5orf34, NIBAN3, NETO2, PER1, THOC1, TCHH, HSPA4L, P4HA1, FANCF, PPARGC1A, DNAJA4, PPIP5K1, PDK4, IVD, CAP1, RGS5, ST6GALNAC1, ZNF266, VCAM1, SLC15A2, BUB1B, DHRS1, C15orf40, NUP62, CLDN8, SULT1C2, RNF187, MTREX, SLC22A15, TTC3, H3-3B, TMEM242, SATB2, MCC, ADI1, YTHDC2, STOX2, RALGPS2, TUBGCP4, GIP, AFG2B, PLET1, HAUS2, USP53, HAL, TMEM267, NFE2L2, OIP5, CAMK2D, SGK1, GDAP2, VPS39, TTR, CCDC88C, LRIG3

Column: pgen.1006122.s006.xlsx-Pathway_10-Gene
Genes (50): PCNA, PPIH, MSH2, NUP214, HMGB2, POLD3, RRM1, FEN1, DNAJC9, RFC3, UNG, MCM6, MAD2L1, TOPBP1, CSPG5, BARD1, FLAD1, TPX2, MCM2, ZWINT, EZH2, TMEM106C, FOXM1, PTTG1, MYBL2, TK1, DDX23, MCM5, SLC29A1, RAD51C, UMPS, CDK1, CASP3, E2F1, BTG3, FADS3, PSMC3IP, RAB27A, MCM3, TYMS, NASP, PNP, TMPO, CCNE1, TFAM, RFC2, PCLAF, DCK, MCM7, H2AX

Column: pgen.1006122.s006.xlsx-Pathway_11-Gene
Genes (532): SOCS2, ALDH1A1, PIM1, HADH, KIF22, MACROD1, HMCES, YWHAH, HADHA, ASL, ILF3, BIRC5, ASPM, HSD17B4, RNASE2, TMEM106C, POLQ, HELLS, MLLT3, CCT5, MCM7, CTPS1, DSCC1, BAX, NDUFV1, ELOVL6, PDHB, KYNU, NCBP1, PSMC3, ZNF671, HEXIM1, INPP1, ACIN1, ATP6V0D1, ACAT1, TMEM14A, CENPM, DSG2, CLN6, GLOD4, BUB1B, CHCHD3, FAM171A1, HIRIP3, FOXM1, FUBP1, VCL, KLF1, TRIP6, GLUD1, BRCA1, AKR1C2, HACL2, ASH2L, SRPK2, IDH3B, PTGES2, CDHR1, LMO2, SFPQ, TAL1, NDUFS2, POGLUT2, FUS, EDC3, XRCC6, LGALS8, INSIG1, HSPD1, DNAJC8, PLA2G4A, LMAN2, DHX15, FZD6, ADAM28, ENPP4, NADSYN1, ERO1A, XRCC5, CSRP1, OPTN, VNN2, CEPT1, SF3A3, LUC7L3, ECI1, PPP2R1B, MRPS10, HSPA9, HPGD, ROCK2, CAMK1, ARID5B, HNRNPA1, POLA2, LAMP1, MMRN1, MYH10, ACLY, DUS4L, EIF2B5, HNRNPU, ITGA2B, MGAT3, FAM174B, EIF5B, UQCRC1, EIF2S1, ESPL1, ABCC4, YBX1, ARHGAP19, ALB, MAPRE2, HEATR6, HDC, CD2BP2, HNRNPK, ORC1, CHAF1A, RDH11, TUFM, NUP93, PSAT1, NEK2, EPB41L2, LPIN1, ST7, VWF, PES1, TJP2, EPRS1, RYK, M6PR, GOT1, GRPEL1, CDC6, GSS, NPR3, ROBO1, MAD1L1, HNRNPD, ATIC, WARS1, CDKN3, PFKM, PKIA, CENPE, PAICS, CKAP4, TMEM176B, HSPA4, TLCD3A, GINS2, C3orf52, DHCR7, MRM2, PAFAH1B3, SLC27A5, TRAP1, CTNNBL1, JAKMIP2, STXBP6, NUSAP1, CCNA2, NME1, AARSD1, SRSF3, MRPL28, MRPL12, HMMR, SRI, ACP1, PLK1, ZNF544, SDHA, ENO3, AACS, LIN7C, CDC20, CENPA, FDPS, ACSL3, PLEKHB2, SFXN1, NDC80, PAWR, RNF121, VWA5A, STIP1, FHL2, PLS1, PSMA1, PFKL, GAPDH, CAVIN1, IVNS1ABP, CBR1, CEP55, EXOSC2, TFPI, CCNB2, MSMO1, TOP2A, AARS1, TYMS, QTRT1, GTF2H3, SNRNP40, GINS1, PPAN, HDGFL3, KIF15, NRIP1, SAFB, ILKAP, NAXD, ABCF2, BLMH, KPNB1, PLOD2, DPP4, SNRPA1, CDK9, TRAFD1, ARF3, POLD3, CHTOP, COA1, COPZ2, LARP4B, RTN3, DNAJC17, KIF2C, TIMELESS, APOL3, THG1L, TMEM97, LUC7L2, MVD, VPS37C, APOBEC3C, FKBP4, ENOSF1, PUS1, KDM1A, LPCAT3, TIMP3, PRG2, GGA2, PSMB5, GALNT12, DHCR24, SLC25A4, SERBP1, KBTBD2, FADS2, SNRNP70, QPRT, HNRNPH3, ACTR3, TTC27, PRPF4, THBS1, RPN1, MTMR2, DLGAP5, GNAI1, ELOVL5, COIL, HSP90AA1, TRIP13, CDC45, CCNB1, LSS, TBC1D31, SMC4, SLC25A1, TCF4, PGD, HNRNPA3, LMO4, LDHA, STIL, FAM124B, DHX9, TMBIM1, MEIS1, DEPDC5, HNRNPAB, SERPINE2, NUP155, PAF1, HMGCR, FBN1, LRRFIP2, GATA2, STT3A, SLC38A1, HPS4, SERPINB6, CDK1, RDX, CYP1B1, TCAF1, FAM111A, MEF2C, KDELR2, DNPH1, ACTB, KLHDC3, RAPGEF6, RRP1, EID1, RAD54L, NDUFS6, ATP5IF1, TEDC2, TST, HPGDS, TPM1, CLEC2B, ENTPD6, EED, GTSE1, UPF3A, RAD23B, ERG28, FILIP1L, BUB3, RABGAP1, TAF15, SQSTM1, MKI67, TBC1D4, VOPP1, SSRP1, LMNB2, DNAJC9, RPL3, HTATIP2, EIF4E2, SUMO1, CTSL, ZWINT, SLC16A3, SEC24C, RAP2B, LSM14A, NCAPH, CAPZA2, PTK2, SHQ1, DLAT, ARPC4, DPPA4, TPI1, MELK, ENO1, AURKB, EXOC3, TFR2, SNRPB, GLUL, DNM1L, HMGCS1, NASP, SPINT2, TIMM10, VRK1, ECHDC1, TM7SF2, SEMA3C, NOC3L, VCP, AASS, PIK3R3, KEAP1, ODC1, SNF8, MAPK14, CDC42BPA, DDAH1, CCT7, MCM2, NPM1, LDHB, TIMM44, G3BP2, UROS, ARFGAP2, MTREX, PRR11, CYP51A1, SNX5, MCM4, SNX4, NDN, KIF20A, CD59, PTGS1, CTDSPL, ABLIM1, GMPPB, TUBB2B, HNRNPM, RMND5B, NCAPG, RRM2, HNRNPUL2, IDI1, PPIB, GMPS, ADIPOR2, CENPF, ALDOA, BACE2, CD84, MAP7, RECQL4, PFKP, CLGN, TIMM50, KIFAP3, PDIA3, NANS, AATF, RBL1, CDC25C, ASB8, CDC25A, MUC1, PRMT7, DAG1, HSP90AB1, ZNF175, STOM, RANGAP1, ENO2, ENSA, ETS2, PRSS23, SAMM50, PSTPIP2, LOX, SLA, APIP, PSMB6, SHMT2, CSF2RB, SRP54, EIF3B, CHMP4A, WDHD1, PPA1, PROS1, INPP4B, MCM5, CHEK2, RBFOX2, TPD52, G3BP1, MCM3, CHEK1, LAPTM4B, COQ3, PSMD13, LMNA, MREG, PSMC3IP, SQLE, SLC27A2, GALE, STX7, DNAJC6, LIF, SLC22A17, SWAP70, ELP3, PPID, SNU13, SLF2, NEK9, BAZ1B, GUCY1B1, SCD, ETFB, LUC7L, NTRK1, AAGAB, MECOM, SV2A, CEP15, ACAT2, VDAC1, PICALM, STON1, NNT, ECI2, NOLC1, DYNC1LI1, HNRNPC, EPX, CREB3, PRKAR2B, KPNA2, PDIA6, ACTR2, MRM3, GPSM2, LDLR, HNRNPF, FZD5, DDX18, CDC5L, RFC3, PEX2, NEFH, LAPTM5, ALDOC, NUDC, TACO1, FEM1B, AKR1B1, CMAS, RECQL5, APOC1, CLC, RRP9, TARDBP, RALY
